Paper: PMC10786594
Source: Rummagene, which extracts columns of genes from supplementary tables. Genes are given as human symbols even where the study used another organism, and not in the table's order.

Column: hc9-8-e0360.nxml--Characteristics
Caption: Unsurprisingly, in IHC pathological sections (Figure 1B), the expression of the T-cell–related markers CD3, CD**4**  Comparisons of immunohistochemical staining in the patients with and without HBV infectionCD3CD4CD8CD20CD31CD68PD-L1TNFSF9
Genes (6): CD274 PECAM1 TNFSF9 CD4 CD68 CD8A
